Paper: PMC12225047
Gene lists read by software from the paper's tables and supplementary files (Rummagene). Names were converted to human gene symbols, whatever the organism studied; row order is not kept.

Column: 40164_2025_682_MOESM1_ESM.docx-1-Marker
Genes (13): ACTA1 CCNB1 CCND1 CDH3 E2F3 EGFR FGFR3 GATA3 KRT14 KRT5 PPARG RB1 UPK2
